Paper: PMC12141672
Gene lists read by software from the paper's tables and supplementary files (Rummagene). Names were converted to human gene symbols, whatever the organism studied; row order is not kept.

Column: 41541_2025_Article_1157.nxml-Table_3-Family
Genes (6): EGFR, AXL, TIMD4, HAVCR2, CX3CR1, TYRO3

Column: 41541_2025_1157_MOESM1_ESM.xlsx-DEG_NIS_p5vsp25-gene_name
Genes (74): LCN2, ZCCHC12, KCNJ11, SLC14A1, HABP2, ID3, CSTA, FAM222A, OLFML3, DACH1, DDIT3, DHRS2, NGF, CRACDL, CDH6, GOLGA7B, CXCL8, SPINK6, SGPP2, ANOS1, ANGPT1, BHLHE41, SYK, FSTL5, RIPOR3, F2RL1, SLC24A2, CXCR4, G0S2, INHBE, TRIB3, CCDC198, PHGDH, PPP2R2B, TAGLN, SLC2A2, GJB2, JPH1, LRFN5, TP53I3, IL1A, RTL1, GJB3, HMCN1, TCTA, IL1B, FSTL4, VGLL2, TKTL1, EOMES, COLEC10, TAMALIN, LRRTM4, MMP1, PTGER2, SLC6A15, MMP13, CXCL2, PPFIA2, SERPINA1, CCN2, EGFLAM, HTATIP2, LGI2, CXCL12, ADGRV1, SLC12A1, PLXDC1, PDE7B, SPNS2, SELPLG, FUT1, VCAN, CHAC1
